Paper: PMC3004031
Source: Rummagene, which extracts columns of genes from supplementary tables. Genes are given as human symbols even where the study used another organism, and not in the table's order.

Column: main.nxml--Gene
Caption: housekeeping gene glyceraldehyde-3-phosphate dehydrogenase (GAPDH), are presented in Table 1 (structural ECM proteins) and **Table 2**  Effects of IL-1α on mRNA levels of ECM proteases and TIMPs. Human CMF from 3 patients treated with 10 ng/ml IL-1α for 6 h before extracting RNA. Pooled RNA was reverse transcribed and analyzed by real-time PCR array for 12 MMPs and 3 TIMPs. Fold increases for non-detectable samples assume a detection limit of 0.003% GAPDHADAMTS1ADAMTS8ADAMTS13MMP1MMP2MMP3MMP7MMP8MMP9MMP10MMP11MMP13MMP14MMP15MMP16TIMP1TIMP2TIMP3
Genes (18): ADAMTS8 MMP1 TIMP3 MMP14 MMP11 ADAMTS1 MMP15 MMP10 MMP13 TIMP1 MMP2 MMP7 ADAMTS13 MMP8 TIMP2 MMP16 MMP3 MMP9
